Paper: PMC3310749
Source: Rummagene, which extracts columns of genes from supplementary tables. Genes are given as human symbols even where the study used another organism, and not in the table's order.

Column: 1476-9255-9-3.nxml--Genes
Caption: and RNeasy® Kit, respectively. Reverse transcription and real-time PCR, to quantify mRNA encoding for NOD**2**  Primer and probe sequences used to quantify gene expression by real-time polymerase chain reaction (PCR)IL-4NOD1NOD2HuPOTLR2TLR4
Genes (5): IL4 NOD1 NOD2 TLR2 TLR4
